Gene lists read by software from the paper's tables and supplementary files (Rummagene). Names were converted to human gene symbols, whatever the organism studied; row order is not kept.

Genes (10): CSMD3, FLG, LRP1B, MUC16, PIK3CA, RYR2, SYNE1, TP53, TTN, USH2A
Column: 10020_2022_Article_544.nxml--Gene
Caption: An important characteristic of cancer is genomic instability and mutation (Hanahan and Weinberg 20**1**)  The overlapping sites of O-GlcANc and cancer mutationTP53Prostate AdenocarcinomaPancreatic AdenocarcinomaTTNUterine Endometrioid CarcinomaCutaneous MelanomaMUC16Renal Clear Cell CarcinomaPIK3CACSMD3RYR2LRP1BSYNE1FLGUSH2A

Paper: PMC9476278
